Paper: PMC7338804
Gene lists read by software from the paper's tables and supplementary files (Rummagene). Names were converted to human gene symbols, whatever the organism studied; row order is not kept.

Column: EMMM-12-e11756-s005.xlsx-Sheet_1-Gene_refGene
Caption: deletions (InDels) were called with Strelka2 (Kim et al, 2018) to identify somatic alterations (**Dataset EV1**)  Dataset EV1  Click here for additional data file
Genes (1070): RPRD1B, CTNNA2, DNAAF3, MYLK, BRSK2, POFUT2, CEBPA, FAM193A, TMCC1, HOXB2, ZNF143, PTPN21, PRDM14, PPP1R12C, FLNA, IRF2BP1, PTPRA, TP53, TTC28, CATSPERG, PCDHA13, MBP, TBC1D24, NECAB3, SLC6A6, FRAS1, CCDC91, ATP8B3, NDUFA6, CPNE6, EXOC4, HDLBP, PCDH10, HYDIN, ACAP1, EEF2K, STRN4, CACNA1E, NOS3, PKD2L1, ITPR2, ACP4, AGAP2, VPS16, GRM3, INTS9, KCNMA1, UCP3, PPP1R15A, ADAM11, MTCH2, RIGI, OR4C5, MAGED1, SEZ6, AP1M1, EXOC6, ADAMTS2, SERPINA4, P3H2, RHO, WDR72, SLC34A3, TJP3, ADIG, OR4C12, SPOCK2, CHADL, SEMA3D, LRRC9, NDUFV2, SIX6, CSRP1, ACTBL2, MAST4, PRRC2B, P2RX2, CHRNB4, ZFYVE28, OASL, SNRPA, PLK3, EPB41L2, XXYLT1, ATAD2, SUN2, FAM47B, NUP98, DNAL4, DOCK10, PLAG1, C10orf90, SEC16B, LZTS2, NECAB1, PCBP4, EPHB3, TPRA1, FXR1, SLC35E4, SNX32, USP46, TLX3, CAPSL, MAP2K6, CNTN5, GLB1L, B4GALNT4, KNG1, CHD8, PRRC1, MAN2C1, SPRED3, TRIM2, CASC3, SCN5A, STRIP2, FBH1, EPCIP, WDR35, SAXO4, PLD1, SLC18A2, CCDC142, TMEM235, TMEM131, OR4A15, ITSN1, GCN1, ARHGDIA, ZMYND19, ZNF611, BRINP1, STKLD1, TLN2, GRB10, B4GALT2, MRPS11, SYT3, TPO, SYNE3, ALS2, PCDHA10, NUP210, ZDHHC19, LRRC3, GALR2, SRMS, ZSCAN18, SRCAP, XIRP2, NOM1, DSCAM, DSE, REM1, TAB1, CIMAP1B, ATP13A4, LIME1, MEGF9, PCDH20, KIF1C, SERPINF1, PTCRA, YME1L1, ADAMTS19, WWC1, COL5A1, RTN4RL1, SKIC8, NTRK3, RYR2, COL23A1, TK1, UBASH3B, VASN, NEB, UNC13D, NLRP14, COL4A2, NMUR2, XRN2, SIX4, HSD17B10, TENM3, CCDC14, PCDH1, COPA, KIF21B, ITGA9, CELSR1, DTX4, DCAF4L2, ANO7, CENPP, UBR5, CETN1, SFI1, GATA2, CACNG7, TNRC18, PYGB, F9, ZFHX4, SH2D3A, GRM6, SETBP1, HTR1A, ARHGAP33, URB1, DDX28, PGAP2, LMLN, FAT2, RAD54L2, MYBBP1A, ZFC3H1, TRPM1, TNIP2, SLC17A7, OR4C11, CFAP47, IKBKE, G6PD, FSCB, DYSF, BCR, PIK3C2A, ARMC7, CNTNAP2, RTN1, REEP4, TYR, CNN2, RSF1, MUC2, SLC16A14, FICD, ZBTB41, UFM1, FLRT1, OTOG, DNAH12, SPATA4, SYT7, PCDHA12, GZMB, SEZ6L, PTPRCAP, PCLO, WFDC12, CLEC2L, TRPT1, GJD4, POLM, TMPO, TENT5C, LRRC7, DPP10, TMEM132A, MCTP1, SHROOM2, DNAH1, SEPSECS, AP3M2, BORCS6, ICAM5, NRXN3, RBP3, OR56A3, ARID2, GPSM1, OCA2, DIDO1, RAB3GAP1, LAMC3, PODNL1, ZNF296, ZSWIM2, FJX1, SOX17, FBN3, NTRK1, WNT3, CHRNA4, ZNF536, RNF125, TRPC7, DCHS1, SACK1H, DMD, NOA1, TTLL9, ZBTB10, MED13, PLEKHS1, ZER1, CENPN, TTN, DAPK1, AKAP17A, MRGBP, GABRB3, EPHB1, OR5T3, CNGB1, LAMA1, MYH8, JRK, C2orf42, SLC30A9, DHX35, F2, DEFB125, HS2ST1, FBXL12, RAD51B, FLNC, CBLC, MROH1, CFHR5, MMP28, AUTS2, TNKS2, GPR161, PDE10A, BLZF1, SHANK2, HK3, RANBP2, GPR142, OR8G5, SETD1B, NAV2, ZNF672, SERPINA10, C6orf118, IRS2, SLC18A3, ITIH3, ANKFY1, SLC12A7, CCN5, RNF139, SLC30A8, GRIN3A, EXT1, TP73, DAAM1, ZFP36, KCNA5, CCDC120, CDH8, TMEM250, ANO1, ARAP1, SLC5A9, MUC5AC, SMTN, C2CD3, KLK13, TMEM86A, OTOP2, SHCBP1L, SBK3, PTPRN2, SIDT2, HERC1, FBXO39, RRS1, PJVK, GATA3, JMJD1C, CYP2W1, HRCT1, C5AR2, HJV, BCL2L13, TRIM9, COL9A2, ALK, SRRM4, NFKB1, BCL7B, SLC34A1, ZNF140, COA5, MEPE, SERPINA11, SYNGR3, MAPK11, RGS1, NAT16, SLC7A5, FLVCR2, LHX5, ZIC1, EIF4G1, TTC6, ABCC3, CHMP5, ITGBL1, TNKS, DNAH11, SPAG16, KMT2C, MLLT1, PPFIBP2, ATP11C, DYNC2LI1, PRKG1, CDH23, PEX5L, FLT1, IRAG1, METTL17, GP2, OR13G1, PRPF6, FAT4, BBS1, TOP3B, PCDHB15, SORCS1, RRM2B, UNC5C, SLC22A2, EGFR, NFE2L1, MAMDC2, ZC3H3, OR4C45, DEPDC5, GLCE, ZC3H18, TNFRSF11B, GNGT1, HMCN1, COL11A1, TBX18, RSPO2, PLPP4, OR10AG1, ACTR6, FAM193B, PLD4, CRIP2, NPPC, THAP3, MAP2K3, CHRNA10, ACTA2, MYH11, PRKCE, FREM1, HSPA12B, GLI3, CEP162, PLEC, CRTC2, PEG3, ITPKB, RIN3, RASSF10, THADA, GSDMD, HCFC1, WDR87, TMPRSS3, NEXMIF, NALCN, CUBN, MUC16, OSCP1, KMT2E, COL6A6, KALRN, SDK2, ZNF219, SIPA1L1, CDCA3, ASXL1, GRIP2, MVB12A, DBP, CBX4, RORC, ENPP5, NCLN, TMEM132D, RABL6, SEPTIN4, KIF26A, PTGS1, PPFIA1, RGS12, ZNF248, MUC5B, LGI4, PSTPIP1, CASZ1, SPATA16, EPB42, ZNF681, KCNH4, F7, MYLK3, KRT73, CCDC60, BPI, MGRN1, LRRIQ1, ABCC6, MFAP4, MRPL4, PEX5, PKD1L2, NRXN1, SHH, DLG1, IFITM10, PLEKHA5, ATP6V0D2, HDC, SNRPN, SLCO4A1, PRR12, ARFRP1, MCCC1, SCAP, FBXL18, UBXN11, COXFA4L3, NTRK2, CAPN14, CST7, FOXRED2, MYH15, CNTN3, SNX8, EPYC, XKR4, FAXDC2, E4F1, MROH5, RTP5, UGGT1, RNF213, SIRT3, C6, SPIDR, EPB41L1, NELL1, TRIM7, NKX2-8, SMYD1, OXT, MAP3K1, CLCN1, NCCRP1, PAN3, SERPINA6, ASPSCR1, FBXO46, SPINT1, SPTA1, JUNB, NKD2, DHCR24, OR5B3, PCDHGB5, GATB, TSC22D2, USP9Y, HAP1, GABBR1, ZFR2, APBA3, KMT2A, B4GALNT3, CFAP61, GALNT17, CKAP5, PIGA, KCNQ2, VWF, C19orf81, CLEC3B, AKR1B15, PYCR1, DCAF12L2, MAPK15, P2RY10, ZNF853, DIP2A, CTNNA1, VRTN, RTL1, TAS2R40, KCNH6, UPK1B, ZFP36L2, OR4P4, PRCP, KIF26B, TTC31, RUNX2, MYH3, CDHR2, NBAS, CSPG4, AHNAK2, RGS8, SORBS3, ARHGAP45, HAUS7, ABCA5, ASB12, COL20A1, ERBB4, PLXDC2, TMEM184A, IDH2, EPS8L1, MTX3, NPHS1, C1orf141, ASTN1, RC3H2, LPP, GCFC2, TIAM1, FCHO1, FLVCR1, AMN, CD7, USP42, PLAAT5, OR5T1, SHISA6, DEFA6, FAM135B, AIFM3, NOTCH3, ADARB2, ADAMTSL2, CYBC1, TARM1, TRAK2, RBFOX2, SPTBN2, MRGPRG, VAMP2, EWSR1, TAC3, GNB1L, SKAP2, SF3B2, SHROOM3, VWA3A, DSCAML1, SOS1, CASP2, PPARG, EML6, SNTG1, DNAH9, ANKRD33, EHD3, BRD1, PCDHGA6, TRPC1, P4HA2, CRIP3, ADAMTS16, ZFAND4, WNT10B, GADD45A, KLF13, TONSL, NLRP4, XKR7, CPNE8, TJP2, FKRP, DNASE1L3, ADAM33, GTF3C4, IRGQ, THBS1, SCNN1D, BCL11B, KRTAP19-6, CIC, DAB2IP, EXOSC1, NPAP1, GPATCH1, INPP5D, ERBIN, MRC2, DBH, KRABD3, MYO10, AGTPBP1, MYH7B, TAB3, COL8A2, TRPV6, USH2A, RBM42, GLI2, NPBWR1, FGF2, ABHD3, RP1, GPR139, AK9, FOXS1, ESPNL, ALDH5A1, CDH18, ABCA4, SYMPK, RAB11FIP2, TMPRSS11A, LRP3, TSBP1, CD82, TRIB2, NDRG1, TELO2, AKT1, TNRC6C, RNF123, REEP1, DNAJC21, TBC1D2B, EGLN2, KCNU1, TMC1, TMEM130, C16orf96, TLE6, ENG, ASPG, CLCN2, IGF2BP3, DDX53, SBK2, DAXX, LAMP2, AGAP1, SORCS3, EPB41L4A, APOC4, SART1, PRPF40B, SHANK1, TRIM55, ZNF142, APCS, RET, MGAT2, LEPR, SLC10A2, SLIT3, SMARCA4, ABTB3, CCDC88C, DVL3, CPLANE1, RABGAP1L, ABCA2, ARHGAP29, PDE6B, CNOT3, SLC22A12, CCDC178, ACADSB, UTS2R, ZIM2, CHRM3, MBD6, ZFP82, OR2B3, TF, KLHL28, UBAC1, SLC35F2, SNTB1, PHACTR1, PLA2G3, TRPV3, DTL, DHX30, GNPDA2, WNT3A, SERPINA3, AP3B2, IDH3B, EFNB3, MAN2B1, ANAPC1, CACNA1C, MSL3, ABCG4, WDR12, PPFIBP1, CSGALNACT1, CACNA1S, SPATA17, DCT, PPP1R37, TNR, SPG11, RDH13, NRROS, DPP9, DUSP6, CA5A, TIMM50, UNC13C, PLXNB2, MEX3B, GRID1, PARD3, ZNF541, PTGIR, HID1, PRR30, TSHZ1, SERPINA12, BTN3A3, CCL11, DNAJC6, LTBP4, HFM1, DIAPH1, HLA-G, PLXNA4, BRF1, EDF1, FBLL1, ALOX12B, CXCR2, AQP10, ITGB8, DHX36, IWS1, ZSCAN29, TSPAN16, OSBP, PIEZO2, MYF5, MGAT4B, FOXL1, KCNK3, MORC1, NEDD9, CSMD1, PATZ1, WDR97, KIAA1958, CACNA2D4, TOGARAM2, SIM1, UNC80, OR2W3, SLC33A1, NDN, DBX2, CATSPERB, ZNF780B, ZNF831, MYO18B, OTOGL, TRIM77, PAPPA, ADAMTS10, GAPDHS, CLEC11A, OR5C1, RFWD3, PRICKLE2, NOL4, RAB11FIP5, OR2AT4, PPP2R2C, HAUS5, SETD2, PSG8, RASGEF1A, ICE1, ZNF615, GRAMD1A, SPNS3, MEGF8, PDCD11, LPXN, UBQLN3, SCN4A, WNK2, EPHB6, LRRC4B, TTYH3, DDX23, SLC38A10, SSC5D, SMC6, LMX1B, OR2F2, DMBT1, DNMBP, AKAP3, WHAMM, PSD, HOXD10, VAV2, CD33, RUSC2, SELENBP1, MYO1E, ADGRG2, ELFN2, POLR3A, PCDHGA12, SERPINB3, RADX, ADD2, PZP, AP5Z1, DLGAP2, NCAM1, FH, PXDNL, ZNF354A, LHX2, GALNT13, TLE2, CSMD3, NT5E, SLC45A2, DMXL1, FGFR3, DAO, CRLF2, SCN10A, LAMA2, RTKN2, TPRN, LCOR, ZNF268, SLC7A8, FHIP1A, KCTD5, PKHD1L1, PTPRG, DONSON, SLC16A7, MAP2, ECE2, COL6A2, MCM7, LMNTD2, FOXA2, COBL, PTDSS2, COQ8B, CNOT4, SLAMF8, USP9X, NOTCH1, DLAT, BTAF1, LRP2, GUCY1A2, DUSP1, INTS1, ANK2, OTULIN, CRNKL1, A1CF, NCAM2, ZSCAN12, ABCA13, CDAN1, EPRS1, TSEN34, COL22A1, IL22RA1, NCAPH, ACKR1, PIP4K2C, CHSY3, CNGB3, FGD1, DNAH17, PTPRS, SYT12, CACNA1B, FAT1, KIFC2, TMEM273, ADCY4, OPRL1, OR2D3, RBM28, AKAP12, MINAR1, SLC16A1, NAA16, TMEM229A, APOD, FKBP10, COL3A1, ODF2, RHCG, PACS2, TRIM58, GALNTL6, NKPD1, PCDHGB3, CYP2C8, CREBBP, ZFHX3, QRICH1, CTNNA3, SPARCL1, PPOX, TMEM121B, FSTL4, TBX3, RBM12, C1QTNF2, TSPOAP1, MPPED2, PRKDC, MACROD1, OR51V1, MCF2L, DPP6, PFKFB3, OBSCN, PNPLA7, MN1, GOLPH3L, SDS, LAD1, SLC27A3, JAKMIP2, ABCB7, KCNH8, EBF1, DGKK, SVEP1, LAPTM4A, HHLA1, NXPE4, TMUB2, MEOX2, PEPD, LRRC70, ARHGEF1, INTS8, HIVEP1, ATP6V1D, FSCN1, COP1, ADAMTS7
